Paper: PMC12396130
Source: Rummagene, which extracts columns of genes from supplementary tables. Genes are given as human symbols even where the study used another organism, and not in the table's order.

Column: KONI_A_2543511_SM9286.docx-1-Antibody
Genes (12): CD28, IL7R, CD70, NCAM1, CD19, CD8A, CD86, CD4, CD14, PTPRC, CD27, CD80
